Paper: PMC5682089
Source: Rummagene, which extracts columns of genes from supplementary tables. Genes are given as human symbols even where the study used another organism, and not in the table's order.

Column: SCI2017-4297639.nxml--Gene_name
Caption: 2, and 3. As a result, the top 40 most deregulated genes were selected (**Table 3**)  Top 40 differentially expressed genes (DEGs) between doses 0 and doses 1, 2, and 3 of PGE2 in MSC cells isolated from late luteal phase of estrus cycle in cattleLOC781494ZNF484CFBSPG20IGFBP3SLC35A5SLC39A10SCRN1AGMOCTSL1ZNF639CACNA2D1GGPS1FIG4MAPKBP1GKAP1RFX7PPP2R2ABBS7ZER1COX7CFABP3MTHFD2COX7A2EIF2B3F3BAG2ADASNHG3UQCRBSCDPFDN1SLC6A2BPGMGPBAR1ISCA2CSRP2PTHLHSELV
Genes (17): NANOG, TFPI2, CD44, MT-CO2, BPGM, CFB, F3, POU5F1, ACTB, IL1B, SOX2, KIT, SCRN1, UQCRB, SLC35A5, IGFBP3, ADA

Column: SCI2017-4297639.nxml--Gene_symbol
Genes (37): FABP3, AGMO, CACNA2D1, PFDN1, ZER1, SPART, ISCA2, BBS7, PTHLH, CTSL, RFX7, SLC35A5, MTHFD2, SLC6A2, COX7A2, SCRN1, SELENOV, GGPS1, SLC39A10, IGFBP3, PPP2R2A, CSRP2, GKAP1, UQCRB, EIF2B3, SCD, ZNF639, ADA, BAG2, CFB, MAPKBP1, BPGM, COX7C, ZNF484, F3, FIG4, GPBAR1
